Paper: PMC10251861
Source: Rummagene, which extracts columns of genes from supplementary tables. Genes are given as human symbols even where the study used another organism, and not in the table's order.

Column: cancers-15-02928.nxml--Hub_Gene; cancers-15-02928.pdf-4-Hub_Gene
Caption: PUSL1 that were closely linked to tumor stage and survival time, as demonstrated in **Table 3**  Median expression level (transcript per million) of hub genes in each BCLC tumor stage, adapted from Xu et al. [45]TIGD5C8ORF33NUDCD1INTS8ZNF623STIP1HSP90AB1DSCC1POP1ARHGAP39PRKDCYDJCPUSL1
Genes (12): ARHGAP39, DSCC1, HSP90AB1, INTS8, NUDCD1, POP1, PRKDC, PUSL1, STIP1, TIGD5, YDJC, ZNF623
